Paper: PMC8020666 (part 4 of 8)
Gene lists read by software from the paper's tables and supplementary files (Rummagene). Names were converted to human gene symbols, whatever the organism studied; row order is not kept.

Column: pnas.2015855118.sd11.xlsx-GARD_strongerResponse-Baboon; pnas.2015855118.sd11.xlsx-GARD_attenuatedResponse-Baboon
Genes (1483): PDE2A, RAD51B, CCRL2, CPSF7, SNAPC5, EGR3, RNF144A, MICAL3, EIF4A1, HIPK3, SSR4, ABCC1, ADD3, LHFPL2, SLFNL1, SUPV3L1, ALG5, METTL22, MAPK11, NACC1, ASH2L, HGSNAT, BIVM, FURIN, EIF2S1, IL17REL, GPI, PTBP1, SNRNP70, PDXK, PDIA3, UCK2, EZH1, CD300A, POLD1, PSMD3, ACACB, FBXO31, PCNX4, IFI35, VARS1, TMEM126B, EEPD1, CNDP2, POFUT3, TUBGCP6, SLCO3A1, INTS10, SFXN5, TMED1, ARHGAP21, ZC3H15, ITGA4, ATOSA, POLA2, LRP8, THOP1, ASAP2, LRRC7, FDPS, RASSF1, EGR2, ZNF75D, GARS1, TAS1R3, DHX37, CPD, TSTD2, KAT6B, PEMT, ERLIN1, NSMAF, UMPS, ANKS6, COX10, RPL5, MYDGF, CEACAM3, TMX4, PDGFB, TSC2, AAGAB, ST7L, RAPGEF1, PDE9A, HECTD4, ANKRD11, RAB3IP, EMB, PYCR3, PTCRA, RCAN3, NRXN2, DYM, MED20, PSMC1, DNAJB7, POLDIP2, PECR, PDSS2, TRIM22, METTL26, GCC2, MAD1L1, CENPU, PFAS, GLRB, NKTR, THOC6, PUM3, RAD23A, KLHDC2, MYBBP1A, XAB2, CLASRP, CUEDC1, INTS4, RASGRF1, TMEM50B, MTMR1, TMEM63B, DGKA, MED15, SOX8, NUTF2, DCLK3, CFAP92, TP53I13, SEC11C, FAM193A, EMILIN1, ST3GAL6, TREML2, EAF1, PSTPIP2, IL24, CKAP2, RPP40, CR1, NAA15, WNT3, KIF2C, REV3L, NEK1, HLCS, GPR35, LY6E, PES1, ADM, ERI2, DZANK1, PA2G4, NCDN, IRF7, ALDH1A2, ZC3H7A, UFM1, SH3KBP1, GAA, KCNMA1, WDR73, MPZL2, TGFBR3, INPP5A, CILP, SPPL2B, COA7, CAMKK2, NDUFB2, SYCE3, SYNJ1, EFCAB8, GEMIN4, PSMD1, PEX19, PLEKHG5, IGDCC4, PPRC1, SLC36A4, AGTRAP, PCYOX1L, DAG1, BCAS3, SRPK2, C3, CUL4B, NSD2, BRAF, AGL, YARS1, COMMD2, RPL4, SRPK1, CBFB, MUC19, ATP2A3, TMEM60, ANKZF1, KNTC1, TSPAN4, SEC24B, EIF3L, ARHGAP12, TNS3, ZNF324B, MX1, ZBTB44, RHPN1, COX5A, DOCK2, MICOS13, XCR1, CA4, LY86, SRSF11, CLINT1, TAL1, CCDC97, TOP2B, GABRR2, GINM1, LCAT, RAB11FIP5, PRMT5, HSPA9, PODXL2, DOCK4, SLC38A12, GTPBP4, OASL, CD72, XXYLT1, SMIM29, UNC5D, H2AZ2, CEMIP2, FCN1, NOP56, SHLD1, RANGRF, SYNE1, VCL, NR2C2AP, ARMH3, COL4A3, ANO7, DNAJA3, CSAD, MCTP2, ACIN1, CBX7, PSMD11, TMEM208, GPD2, TEP1, EGF, RASAL2, ARHGEF7, ZPLD1, DCUN1D5, HSPA12A, SESN1, IPO4, ZNF14, BNIP2, MGLL, DDX49, TECPR1, INPP5J, BMP1, ECI1, ZMYND8, NDRG3, PITPNC1, FIG4, PHLDA1, HSD3B7, MANEAL, GCSAML, GNGT2, DDX5, GLOD4, GALK2, NIP7, NKPD1, RPS6KA2, PPP6R2, MRPL16, PROC, GNG4, SYTL3, LRPPRC, ADGRB3, FARSA, NPEPPS, LARS1, STK38, FOXRED1, EBNA1BP2, TNK2, HSD17B8, POMT1, METTL1, CNNM3, TRMT61A, TYMP, RAB40B, QTMAN, SLC45A3, ABHD14B, FAM228B, SLC12A4, ATF6, SMAGP, EREG, GPR137, ATIC, PLAU, SORBS3, H1-2, WT1, GTF2E1, MAN1C1, PRPF38B, N4BP2, CACNB2, PDIA6, BABAM1, BMX, PSMD8, CEPT1, MAPRE2, SRPRB, LRRK1, LDHB, MARF1, ABCA6, MAPK3, CAT, RPL21, UBN2, GRIN2C, NBN, POU2F2, RRP15, SENP7, SLC15A3, SRI, MAOA, CDK19, TUBB6, STXBP6, ADGRE3, RABEP1, HDAC6, SERINC3, IPO8, NIBAN1, CPEB3, TRANK1, TCTN1, GLIPR2, UVSSA, LAGE3, BSCL2, HSPA5, DLL4, SCAP, EMC7, MITD1, VWA3B, BEST1, ACSL5, PTPN22, HERC1, CINP, CD101, MTURN, SNAP23, EPHA3, STAM2, BST2, ADA, DDX60L, COPG2, AMPD3, TMEM143, BICRA, CCT3, MCAT, WDSUB1, AK9, CCT8, TLE1, PPFIA1, KIDINS220, CDHR2, DOP1A, RACGAP1, ABHD12, MRPL42, TRIM2, MSH3, STRADA, BRD3, DLGAP1, ACHE, DNAJC17, TXNDC16, SCN3B, ZRANB1, CRYZL1, ADAMTS17, VNN1, VSIG4, RALBP1, DHODH, INO80B, TMEM71, PDE3B, USP7, ESF1, RASGEF1B, MED27, TEKT2, CILK1, TMEM86A, YTHDC1, HERC5, UBR5, TTLL3, NOD1, MCUB, TRIM3, SURF6, TPST1, CD99L2, LIMK1, RAN, AOPEP, PTK7, PTRH2, NUP205, EDARADD, PLA2G6, EVA1C, FAM167B, DNASE1L3, EMP3, RNF167, ABCA7, CENPC, HDAC1, CEP131, ZNF407, PPP3CA, ADGRA2, DUSP12, SAG, COQ8A, PSMC5, SH3PXD2B, IFIT2, FABP4, IL10, FAM91A1, SPRED2, LPGAT1, MIB2, HEBP1, MRPS11, ZMYM2, BCL11A, DNMT1, SP100, NMI, ALMS1, YWHAE, MTHFD1L, MKS1, NUDC, CPT1A, PPM1J, BAZ2B, E2F6, APBB2, LILRA4, DEPDC5, PALB2, PHKB, CCND3, ARAP3, FBN2, KIF21B, RNF183, FBXW7, GSPT1, METTL9, GRSF1, EDEM3, M6PR, PLEKHA5, MAP1LC3A, GTF3C1, SLC38A6, PPP1R16A, MGST2, GATAD1, MKNK1, TMEM259, DHX58, EIF2AK3, EHMT1, CD46, WDFY1, PBX1, MAD2L1BP, NDE1, LAMB3, REC8, TRPM2, SRRM2, EIF3E, DHTKD1, PSMG1, PAK4, MICALL1, ZMYND11, GYG1, LRR1, ADAMTS6, CAMTA2, RNF213, PLCB2, SLC38A7, GTF2F1, PRMT9, NMNAT3, MACROH2A1, ROCK1, SPC25, KLHDC8A, SNX12, TNFSF13B, RAPH1, AMY2B, MGAM, SPNS2, SELENOS, OCA2, DNAH1, RRP12, PALD1, MYBL2, PDS5B, DHCR24, LRRC47, SMC4, FAM193B, EIF2AK2, COPRS, SLC3A2, RAB4A, TUBB2B, RBL2, APC, SERPINB8, RPS6KA5, SNAI3, ADIPOR2, LRRC41, GAR1, RPS6KC1, MINK1, RTP4, APPL2, ABCA9, TFCP2, ANKRD13A, PMEPA1, CRIM1, HARS1, CNTRL, REXO2, SPOP, AK2, BRF1, MSMO1, NICN1, PRKAG1, NAP1L4, PEX7, COL4A4, TTC13, AGO4, TNFRSF13B, DPY19L3, IGF1R, USP34, SUGP2, R3HDM2, PUS10, MEGF8, SVIL, PSMD7, ZNF593OS, UTP4, GLG1, DNAJC2, SUPT4H1, EBF4, POLR1C, CHFR, MFSD2A, GBP2, FUBP1, PSME1, TM7SF2, ODC1, NOLC1, ZNF300, ABCB9, PLPP5, MILR1, ACSS1, UTP14A, AKT3, RMND5A, RECQL, ARMC2, ANKEF1, NR6A1, CST3, SIDT2, MS4A7, ABCF2, ANKRD44, EXOSC10, FBXL17, MSI2, DUSP22, SHISA5, ERP29, CYBRD1, IL12RB2, ALPK1, CPVL, CLCN3, IRF9, RRM2B, PADI2, YJU2, ATP1B1, FTSJ3, RAD50, RB1CC1, CANX, OSBPL10, CHCHD3, NOC3L, PYROXD2, EGR1, RBM39, C2CD5, PREPL, CBLL1, NUP210, SLIRP, IFIT1, CAGE1, SLC39A13, SMYD5, MXI1, MAP4K2, ARHGAP10, PNPLA7, FRMD4A, POLR2B, GNA14, SLC25A40, DVL1, BPTF, TRIQK, GPR152, DROSHA, IVD, KCNMB1, CNTN2, PRPF19, FCRL6, SYNDIG1, PSMC4, WDR12, DDX19A, IFRD2, DNAJC11, PLTP, TLL2, TM2D2, TBC1D5, MAVS, SGPL1, SNX29, MRPL1, NCAM1, LAMP1, RAB3GAP2, SCN1B, DNAJB5, FBXO3, LRRC38, PGLYRP2, LPCAT1, ZNF385C, RPF2, ARGLU1, POLR2G, NIPBL, LMNB2, PLEKHM3, NEK7, GNL3, PCSK5, MYO9B, TBXAS1, TIMP1, SCARF2, CD33, AMDHD2, GNPAT, PCMTD1, JMJD8, PDE12, ZDHHC23, DOCK3, JAZF1, CCT2, DIAPH1, ATG12, FRYL, ZC3H12C, RGMA, CPNE1, MRPS7, CCL22, PDK3, PHTF2, PDIA5, TRNAU1AP, GATB, CAPG, CEP135, ECH1, NOB1, RFTN2, USP24, PRDM5, CCNDBP1, PET100, RPUSD2, LIN54, JARID2, COX4I1, HMGCR, APRT, RDH13, PI4KA, LAMTOR5, CHD9, RAP1GAP2, CSTF2, TRIM41, H2AZ1, BEND7, ANXA2, NOP16, S100P, ADAR, BMAL1, AHRR, TAOK3, CRELD2, GALNT7, PSMB1, LKAAEAR1, GDF15, PBX3, AKT1, ATRNL1, CEP44, EYA2, GAPVD1, RGL3, SMG6, BLVRB, CYB5B, TBCB, RNF8, ETV1, RSPH9, CDK6, PPP6R3, NME1, FCER2, UBXN11, PTOV1, ZFYVE9, PTCD2, COL27A1, EIF1AD, TMEM18, TLCD3A, PEA15, UNC93B1, D2HGDH, PDGFD, DPCD, TMF1, CMTR1, RPL6, PRDM4, TSPO, OPRL1, PDE1B, ATP1A1, OVOL1, NLRP1, MAML2, IMPA2, PSIP1, MINDY2, RPL10A, HIPK2, NGDN, ALDH3A2, BUD23, BNIP5, SPTLC2, VNN2, DOP1B, SLCO4A1, MANBA, RNPEP, UTP25, SRP68, SNW1, GPATCH4, KAT7, DYRK4, SNX8, DIP2A, PSMD14, MORC2, PGCKA1, SLC7A7, MTX2, MCM9, DNM3, ABRAXAS2, PIK3CA, PLEKHH2, SMARCA2, MYO15B, DSCAML1, C1QA, SLC35F2, LRRC28, WWTR1, CD163L1, RIOK2, WDR36, RPL23, EIF4EBP2, KDM4B, HIPK1, TNPO1, TOMM70, RPA1, DLG1, SASH3, HR, MRPS18B, PUS1, RAB4B, LYN, SLC12A6, TEPSIN, MTMR6, FASTKD2, OXSM, MROH1, LSG1, RSPH6A, QARS1, GRWD1, TSC1, LOC400499, SCPEP1, ECSIT, SUGT1, SPSB4, PRUNE2, WIPI2, MFSD12, PTGIR, CCT7, CD68, GTSE1, AMBP, NARS2, TTC27, TMEM38B, MTMR8, SLC25A13, ATG4B, TLN2, SPG7, PSMB2, RBM6, MCM2, FCER1A, TCN2, IFI44L, LRMDA, FASTKD4, DUS2, SH3BGR, AKR1A1, TGFA, CPNE3, CDA, PSME2, NSD1, TCOF1, ARHGAP6, SYCP2, SMAD2, RSL1D1, PRPF38A, CCNF, MFSD8, NEK9, PSMC3, CACNA1F, TMEM39B, ABCC4, ARHGEF33, SLC49A4, EPHB2, MIX23, TIMM50, FRK, RAB3IL1, TMEM255A, PKIG, CEP170B, CCDC70, PDCD11, CDH20, URM1, ANTXR2, CLPTM1L, RAB44, SF3A3, STYX, SOS2, C6orf141, SCAMP3, STEAP3, PABPC1, MED6, HNRNPH1, FRAS1, VPS25, SERPINA1, GNL2, LMNA, UBTD2, GON7, LMAN2, BAZ1B, SEL1L3, CIRSR, WDR4, DSN1, SND1, PARN, PCED1A, SEC23IP, RIGI, ACAP3, HEATR1, ANXA1, EFL1, OBI1, TIMM13, AARS1, SCIMP, OSBPL8, TAF1, NEXN, SUFU, GMFB, EFHC2, TPCN1, PDLIM5, RAVER1, EIF2B3, MRPS23, ALKBH1, PPM1H, RAB6A, CDCA4, TMED9, TK2, MTARC1, XPO7, L3MBTL1, RRP1, SENP2, UTP6, DPYSL2, BTG2, EEF2, DDX31, PML, TTC12, KCNAB2, SHROOM4, BLVRA, ZDHHC14, STAT5B, MAP3K15, PTGES2, DDX60, CCT4, EDN1, IFI6, C1QC, LYSMD2, CHMP4B, MYH11, ZFYVE16, VPS37A, TUBA1C, HDGF, NUP155, ALG3, MUL1, SPACA9, YWHAG, SRM, RPL9, ANP32A, CCS, TNNT2, NPM3, PIP5K1B, TMEM231, AMDHD1, TMEM147, TTC16, PELI2, ARHGEF6, QRSL1, PID1, ANKLE2, SMG1, SUSD1, FERMT3, CCL19, MLLT10, POU6F1, OXR1, MLXIP, COL6A3, FCRLB, AKAP8L, CCNK, LGMN, SORL1, CHP1, NUCB2, B4GALT7, DDX46, USP35, XYLT1, TRRAP, DNAJB11, ECM1, DCAF8, TRAF7, ADAM23, TAPBPL, MRM3, IDS, FCHO2, GLIS3, LMBR1, RABGGTB, HEXA, PCBD1, SLAMF8, SERPINB2, SRGAP2B, BLTP2, TSPAN2, LRRC59, DIAPH2, ABCA2, COCH, IFI27, GNPDA1, RPL10, NSA2, FAM184A, ZNF609, RPGRIP1, APMAP, PRKG2, PER3, DBF4B, MAP3K5, GBF1, TLE6, CDH26, WDFY2, FOXN3, TBL1XR1, C1QB, STK11IP, TCERG1, H2BC5, IMP4, B4GALT2, MMP2, ACAD10, NOP14, NRAS, RPN1, PRPF8, ACOT8, PPP1R12B, FLCN, RSAD2, UBR3, CD300E, UNC45B, WDR46, STOML2, CSRP1, TIMM17A, MX2, PARP10, SLC25A29, RFXANK, STK4, PSAP, FBP1, RAC1, FCMR, STN1, GADD45GIP1, H2AC6, ELP3, METTL13, TCF25, INPPL1, OSBPL2, DHDDS, SLMAP, SRP72, NISCH, IL11RA, XPO5, HEY1, NSD3, LARS2, CDON, CEP43, PSMB6, TSR1, TM7SF3, FAM187B, SNX13, MAT2A, VIPR1, DDAH2, TXNDC5, TTC8, OAS1, CTSZ, SEC61B, SNRPA, MRPL15, CADM1, MAPKAP1, CDK4, CALR, AKAP9, PARVB, SHB, EIF6, IGSF22, TOM1L2, AMT, IFI44, NUP93, DGLUCY, ATP5MC1, LCMT2, ATP9B, TMEM14A, CDAN1, CCDC159, CATSPERG, KIZ, TBL3, MYH15, GPR82, CTU2, SUB1, HMOX2, ARNT, FBRSL1, CD300LF, ELP1, C8orf76, GKAP1, MAP3K2, MYO7B, PKIB, APEX1, ACAP1, F13A1, CCR3, FPGS, HM13, KCNQ5, TRIAP1, PHF2, SLC4A9, SERPINB10, TFPI, CCDC86, NAA25, RBM25, KRT31, UBE2D4, PSMD4, SZT2, IGF2BP3, BLCAP, FBP2, AKT2, MED23, ING3, PFDN6, DRAM2, CUX2, OAS3, SPTAN1, DDOST, STAB1, PACS1, ATP6V1H, NUP88, PPP1R13B, DOHH, NRG1, ELAC2, AIRIM, MTHFD1, ETV5, FDX2, EMP1, WDPCP, ANKHD1, CLEC9A, TSPAN32, GLT1D1, SNTB2, NDRG4, NCBP3, RANBP3L, PDHA1, FHIT, NVL, METAP2, SELENOP, YEATS2, MANSC1, UBE4B, KIF22, CDIP1, SH3BP5, RBM47, KAT6A, MPDU1, TSLIG3A, MEA1, P4HTM, SF3B1, CXCL1, FAM120A, THRAP3, RBM19, RARS1, SHMT2, NCOA1, MAP1A, UBXN8, SBF1, LUC7L2, KIFC2, TSPAN18, ALG13, ADGRG3, BRWD1, SPRY4, GRM4, ITGB5, PPP2R1B, PPP1R8, PHKA2, LARGE1, NFIA, MESD, DOCK5, ATP7B, SLC26A6, CD200R1L, MCF2L2, EVI5, PSMC2, CHRD, MRPS18A, UBR2, SMARCA4, CA14, NOP2, DBT, TRIM35, PLOD3, HSD17B10, CIMAP1B, ANO10, GNA12, EML3, TYMS, RNASE10, ABI1, ENTPD6, ITCH, USP5, FCGR2B, HSD11B1, ITPA, NT5DC1, TRMT1, ELMOD2, PIKFYVE, MTMR2, ZW10, CEMIP, PUS7, CALCOCO1, PAK3, PANX2, GPN1, ALPL, CTSL, HEG1, CUL9, ATG2A, LGALS3BP, RTF1, P2RY14, SUMF1, COL11A1, RASSF4, PLPP3, YIF1B, KLF12, HDDC2, AP1S1, WDR11, RAVER2, EXOC5, HACD4, SQLE, EXOSC3, CLIP1, PLXND1, VPS52, LPCAT4, SPATS2L, AFF3, ZNF507, PSMA6, FKBPL, SIRT5, HADH, ASAP1, MATN2, STIM1, RRP9, SPOUT1, TARBP2, CDS2, GPR34, TRUB2, GM2A, SERPINE2, CLCN7, USP14, PHKA1, PRKCE, GAREM1, IPCEF1, BOD1L1, ACP2, PARP9, DDIT3, CDC42EP1, HIVEP3, WDR18, GALNT10, PEPD, RHEBL1, RAMP1, RBM15, UQCC1, ARL8B, EMG1, SDF2L1, LAPTM5, NHP2, PEX1, ERGIC1, DLST, WDR43, WBP1, SLC25A16, STRBP, RPS6, KIT, CLUH, ZZEF1, RBM5, ZC3H6, DYSF, DNMT3L, CPNE8, SLC5A6, HYOU1, NCAPD2, PLCB1, ZER1, HSP90B1, OAS2, USP28, PMEL, BZW2, PBLD, MED13L, ARHGAP26, TTC7B, FRY, CAMK1, SPIDR, STK31, LPAR1, SLC37A3, NOXA1, KAT2A, EFCAB7, NOL10, PAXBP1, MPRIP, AIMP2, MVP, HPD

Column: pnas.2015855118.sd11.xlsx-GARD_strongerResponse-Unnamed_13; pnas.2015855118.sd11.xlsx-GARD_attenuatedResponse-Unnamed_13
Genes (1486): PSMD7, ECH1, PARN, HERC1, IPO4, DDX49, R3HDM2, PHLDA1, COPG2, MIX23, ARHGEF33, ENTPD6, RNASE10, TMEM86A, UTP14A, PTCRA, ZDHHC14, RAVER2, SNW1, STRADA, TCN2, LAMTOR5, PARVB, CCT3, CPT1A, EVI5, PCYOX1L, XPO5, C1QB, QRSL1, C2CD5, PLPP5, GRWD1, NHP2, IL11RA, LMNA, ZNHIT3, FBXO31, BST2, SUMF1, BCAS3, TLCD3A, ANO7, RNF8, VPS52, SLC15A3, CYBRD1, METTL22, ATP1B1, DNM3, PDE12, PYROXD2, METTL9, EDEM3, PUS10, NCAM1, XAB2, PKIB, DEPDC5, PLOD3, WT1, TMEM208, TSPO, PAK3, PSME2, GON7, DYM, RAD23A, CPNE1, HR, SMAGP, ABCA7, NICN1, GRSF1, POLR1C, UCK2, PROC, RASAL2, PES1, LIN54, NR6A1, PGLYRP2, SCAMP3, DLG1, DDX60, TXNDC5, CIMAP1B, CDCA4, WIPI2, MESD, SLC37A3, BMP1, RECQL, BOD1L1, PREPL, LAMP1, SHMT2, PAK4, OPRL1, FCN1, NOP56, TM7SF3, TMEM14A, RAP1GAP2, SIDT2, SMARCA4, RAC1, HIPK1, TOMM70, KLHL23, PKIG, S100P, NOL10, CCND3, MILR1, LRRC47, KRT31, RAB44, SYCP2, SBF1, DDOST, SND1, GNL3, DUS2, PLEKHG5, TM7SF2, PSMB6, PRDM4, MCF2L2, TMEM71, OSBPL2, STAM2, CMTR1, MAP1A, HEG1, SIRT5, ALKBH1, NCBP3, RGL3, RAB3GAP2, EIF6, CAMTA2, SRM, TTLL3, PIKFYVE, ABRAXAS2, PCNX4, ZDHHC23, RPL5, EMP3, TGFBR3, SCAP, PDS5B, POLD1, OAS3, MED6, SLCO4A1, WDPCP, TOP2B, MRPL15, PLEKHH2, DNAJC11, IFI6, RPL23, ITPA, MFSD2A, ATP1A1, PRPF38B, KIF2C, CCNF, RB1CC1, AKR1A1, TLL2, GDF15, PTRH2, REC8, L3MBTL1, AHRR, ABCF2, WDFY2, MED15, SLFNL1, DHX58, SRGAP2, STK4, GSPT1, BRWD1, PLEKHM3, LRRC59, CEMIP2, EGF, CPNE3, ATG4B, DAG1, NFIA, MAP4K2, SRPK1, MTX2, ARAP3, CHD9, LCAT, WDR11, SCARF2, SERPINE2, RBM6, IFIT1, AK9, MORC2, CAMK1, EGR1, ADGRA2, EDN1, CD200R1L, SMC4, STRBP, SLC12A4, TBC1D5, RAB4B, HSP90B1, MKS1, LAMB3, HMOX2, INTS10, RNF213, HYOU1, CLINT1, MED20, HSD17B8, NCOA1, IL10, ALG3, SYNE1, CD68, WBP1, DCLK3, METTL1, MTMR8, CKAP2, SERPINB8, WDR46, HLCS, CD99L2, M6PR, VNN2, AMPD3, MYBBP1A, CRELD2, SH3PXD2B, PID1, SUB1, ELMOD2, PDXK, ALDH1A2, FUBP1, PDE3B, TNFSF13B, RFTN2, RPUSD2, EIF2AK2, TMEM147, TIMM23, RAN, DNMT1, TNNT2, ARNT, MYO15B, BCL11A, TRNAU1AP, LMBR1, WDR12, POLDIP2, APRT, ST3GAL6, ZC3H15, ERLIN1, LPCAT4, MICALL1, ATP7B, PRKCE, PTPN22, IDS, AMT, MED13L, CNNM3, RABGGTB, HM13, RAB6A, MLXIP, IFRD2, MAML2, SLC25A29, MRPL42, NACC1, NSD1, IGF2BP3, PIK3CA, TSC2, FMC1-LUC7L2, DDX60L, BTG2, GNGT2, UBE4B, RAB40B, TAOK3, PSMC4, DBT, KCNMA1, EML3, TSPAN2, TUBA1C, LRRK1, REXO2, USP5, SASH3, ABCA2, DZANK1, SPTLC2, CEP170B, GLT1D1, EBF4, CHCHD3, PTOV1, SPATS2L, NPM3, MYO19, CCNDBP1, EBNA1BP2, EGR2, GAR1, ARMH3, BLCAP, SPC25, ADM, CDK19, PECR, NEK9, HSPA9, TYMP, VWA3B, CEP135, PBLD, ALG13, EIF3L, ACAP1, EMG1, LRRC28, SSR4, PCMTD1, TNS3, HECTD4, MSI2, ACP2, AAGAB, ACOT8, BNIP5, BZW2, CCNK, TSPAN4, STYX, LARGE1, CADM1, PALB2, YARS1, NISCH, LRPPRC, USP14, SOD2, H2AC6, SPTAN1, PGCKA1, ZPLD1, SCO2, RAB4A, ERI2, CLCN3, PSMB1, SFXN5, ARHGAP21, PSMC5, PPP6R3, TAS1R3, ZMYND11, STK31, TIMM50, RANBP3L, SRPK2, OXR1, MAPRE2, INPP5J, IMPA2, TGFA, ZNF324B, OXSM, MCTP2, BLVRA, MARF1, DLST, UBE2D4, CRYZL1, PRDM5, MRPS18B, SOS2, PDIA5, HSPA5, APPL2, P2RY14, TNK2, LILRA4, PSMC1, HPD, CSTF2, ANKHD1, ANKRD13A, SLC38A6, FAM193B, SCIMP, MAD1L1, PPP6R2, PIP5K1B, MX1, COA7, ELP3, NRG1, PADI2, NOP16, SPG7, ATRNL1, LPAR1, RPL10, ADAMTS17, WDSUB1, NMI, SQLE, ADGRE3, CDH20, TYMS, BEST1, RABEP1, KAT2A, LY6E, PSMD3, RASSF1, NME1, BEND7, CCDC70, TBL1XR1, PPP1R13B, MYO9B, PRKG2, ELAC2, HERC5, SPOP, TRIM41, KIF21B, ZER1, CD300E, SELENOS, MPZL2, PLEKHA5, GINM1, MAP3K15, UMPS, CAMKK2, EIF2S1, STAT5B, SLC25A16, RSAD2, FRY, TMX4, MYH15, AP1S1, METTL26, MAOA, GPI, ZNF75D, SERPINA1, THRAP3, USP35, GLIS3, GBF1, TMEM126B, RSPH6A, MAP3K5, IRF7, GLRB, PLTP, DCAF8, ARHGEF6, SMYD5, C6orf141, TTC16, FAM167B, PRPF38A, ANO10, PPFIA1, PSMD8, ADGRB3, IFI35, SLC26A6, NUP93, MICAL3, CENPC, PPM1J, FCER1A, EFCAB7, PSMD11, NSD2, TMEM255A, ARHGAP6, RALBP1, TFCP2, SRSF11, EMP1, YIF1B, TBXAS1, LARS1, EXOC5, RASGEF1B, DNMT3L, DUSP22, SHLD1, WNT3, UQCC1, RASGRF1, OAS2, AMY2B, NOB1, EFHC2, TECPR1, RSL1D1, EPHB2, PHTF2, CDC42EP1, SUPT4H1, KCNMB1, JAZF1, TXNDC16, HEXA, ZNF385C, PLA2G6, NSA2, DHCR24, GLG1, PER3, HSD3B7, CLCN7, KLF12, DSCAML1, CILK1, COCH, NIPBL, DNAJB11, AK2, CCT4, SPPL2B, CYB5B, MYH11, RPL9, TMEM259, IGDCC4, SLIRP, MGAM, RASSF4, RAPH1, ETV5, TIMP1, HNRNPH1, POLR2G, PACS1, DPYSL2, GTPBP4, ZZEF1, RBM25, GALK2, GAA, OSBPL8, STK11IP, SNX13, ROCK1, NUP88, FARSA, RNPEP, ADAMTS6, SEC24B, HSPA12A, ITGA4, SRP72, TARBP2, UNC45B, EHMT1, PRMT5, WDR18, MRPS7, MMP2, PALD1, ATP5MC1, BMX, PPP2R1B, PMEPA1, PHKA1, FCHO2, PSMD14, PET100, SRI, PEPD, PHKA2, DHDDS, CILP, MGST2, AFF3, CDHR2, MX2, ABHD14B, POMT1, AKT1, PSMC3, GAPVD1, CNDP2, RAMP1, SYNDIG1, LHFPL2, ZBTB44, DIP2A, SLC39A13, SNX29, TRUB2, FRK, PLCB2, GATB, MFSD12, PDGFB, EYA2, NKTR, CPSF7, SYNRG, ARL8B, PABPC1, FERMT3, CR1, MAT2A, DROSHA, MAVS, TPST1, BAZ1B, OCA2, NDUFB2, PPRC1, UNC5D, SHISA5, TMED1, SLC38A7, STOML2, KIF22, AMDHD2, SHB, DNASE1L3, RPGRIP1, IGF1R, DYSF, ADAR, GRM4, KCNAB2, MRPL16, CAPG, ZMYND8, PCBD1, CHMP4B, ACIN1, SLC25A13, NAA15, RTF1, CCT2, PDGFD, EIF3E, BLVRB, YJU2, TNPO1, SERPINB2, PNPLA7, GAREM1, PA2G4, SH3KBP1, EPHA3, NUP205, MRPL1, ZNF507, CDA, NEK7, RBL2, NAA25, PSMD4, SRP68, PHKB, DDIT3, CD72, IMP4, FHIT, FBXL17, PPP1R16A, SUGP2, SNRNP70, BICRA, XYLT1, DPY19L3, WDR36, PDK3, CCDC86, KCNQ5, MLLT10, COPRS, CHFR, PTCD2, FAM120A, GCSAML, ETV1, APC, CHRD, GMFB, CTU2, FKBPL, TM2D2, GRIN2C, CLPTM1L, FURIN, PRPF8, IFIT2, CENPU, ARHGEF7, RIGI, RAD51B, PAXBP1, DNAJA3, STAB1, BAZ2B, DYRK4, DGKA, CPEB3, ABI1, COL6A3, C1QA, DNAJB7, LSG1, KIZ, BNIP2, ANKLE2, SP100, RPS6, ADA, NKPD1, TSPAN32, LY86, E2F6, H2BC5, SPIDR, MRPS11, BMAL1, CDON, ECSIT, EVA1C, PPP3CA, GATAD1, ANTXR2, TSLIG3A, C3, RBM5, TIMM17A, SESN1, LYN, SHROOM4, IL24, TLE1, LMNB2, NPEPPS, ANP32A, MTMR2, LIMK1, EIF4A1, TCTN1, KAT7, CATSPERG, EEF2, TK2, USP24, LRMDA, CBX7, GLOD4, UTP6, BIVM, AGO4, NEXN, RPP40, MSH3, PFDN6, RIOK2, RNF144A, MAP3K2, TSR1, DRAM2, ANKS6, TRRAP, ANKRD44, DNAH1, MUC19, TMED9, H3C8, GPD2, TP53I13, BRD3, RPN1, DOCK2, AGL, NDRG4, EIF4EBP2, REV3L, EMC7, SNAPC5, SPNS2, LKAAEAR1, TMEM143, SMARCA2, COX10, HDGF, CDH26, YEATS2, LRR1, FBN2, EMILIN1, HDDC2, PTGES2, N4BP2, DOCK5, NOLC1, FAM187B, UBR2, DDX31, TAL1, CSRP1, SEC11C, ARGLU1, ACAD10, DOCK4, PRPF19, PDIA3, TSPAN18, EZH1, CALCOCO1, SLC36A4, NOP2, FCER2, DUSP12, AOPEP, TIMM13, POFUT3, RNF167, RHEBL1, EAF1, RMND5A, PEX19, MANEAL, GEMIN4, PTK7, ADIPOR2, FAM184A, URM1, TUBB6, NDE1, FBXO3, DDX46, SH3BGR, FIG4, MYDGF, DVL1, FBP2, LAPTM5, IPCEF1, GKAP1, RAB3IP, GALNT10, WWTR1, PRKAG1, SPRED2, TEKT2, UVSSA, QTMAN, PARP10, SLC25A40, CD46, SYCE3, GCC2, LYSMD2, YWHAE, SF3A3, CHP1, MTHFD1, ANXA1, ACSL5, TAF1, PSMG1, ANXA2, PSIP1, TBCB, FCRL6, ZC3H12C, RPL4, SNAP23, SEL1L3, RPS6KA5, PSME1, LMAN2, MS4A7, HSD11B1, NIBAN1, ATP2A3, CD300A, SLC3A2, CDK4, RBM15, NBN, H1-2, GNL2, TMEM231, MAP1LC3A, MEA1, GPR35, GPR82, RPA1, MANSC1, USP34, BRF1, CCRL2, GABRR2, MPDU1, RFXANK, GNA14, NUP155, HIPK3, XCR1, ASH2L, VPS37A, FASTKD2, ATG12, SNX8, NMNAT3, PSMC2, RBM39, ANKEF1, CUL9, PLPP3, STN1, CDAN1, CEPT1, HARS1, PTBP1, SLC45A3, C8orf76, CALR, MTMR6, FAM91A1, RACGAP1, LRRC7, SLC12A6, CLEC9A, RANGRF, NUDC, GNG4, PEX1, ZNF300, THOC6, ABHD12, ERGIC1, CSAD, TRIAP1, FOXN3, MYBL2, NRXN2, ATF6, MED27, PSMA6, CLIP1, ATOSA, UBTD2, TTC27, MACROH2A1, ZNF14, KAT6A, INPP5A, UBR5, PDIA6, RRP1, NSD3, SUGT1, CFAP92, GYG1, CD101, RAVER1, COMMD2, HACD4, DIAPH1, TCERG1, MCM2, MAPK11, PDE9A, NOD1, HEATR1, STEAP3, MAN1C1, RRP15, TAPBPL, MFSD8, CEP43, MIB2, FLCN, FDPS, GADD45GIP1, MINK1, AMBP, HIVEP3, POU6F1, CDIP1, CCL22, ANKRD11, NRAS, MINDY2, MPRIP, TEPSIN, PUS1, TUBB2B, B4GALT7, SMIM29, NAP1L4, MRPS23, KIDINS220, ADAM23, SERPINB10, SLCO3A1, SURF6, SNTB2, RPL21, PPP1R12B, SPACA9, HDAC1, CTSL, SZT2, ALPK1, TCOF1, UBN2, TMEM50B, MRM3, NR2C2AP, FBRSL1, SLC7A7, IL12RB2, SNRPA, CDK6, MAD2L1BP, SNX12, ITCH, ALMS1, GPATCH4, TFPI, POLA2, DOHH, TMEM38B, FRYL, INO80B, NUTF2, F13A1, SORBS3, HEY1, PDCD11, MKNK1, XXYLT1, ZC3H7A, GPR152, PBX3, DOP1B, FABP4, SMG1, DHODH, NCDN, PARP9, SRPRB, ZMYM2, RNF183, COX5A, CNTN2, HEBP1, LGALS3BP, CCT7, HGSNAT, SUPV3L1, CUL4B, MTURN, TTC13, PEX7, CPVL, GTF2E1, VIPR1, SYTL3, MCAT, STXBP6, NUCB2, CCDC97, ADD3, PMEL, IPO8, PELI2, B4GALT2, PEA15, ELP1, NLRP1, TUBGCP6, KLHDC2, ACSS1, ITGB5, DSN1, PDE1B, PCED1A, KIT, ACHE, ASAP1, TBL3, SLMAP, TMEM39B, ARHGAP12, MUL1, HDAC6, RAB11FIP5, AIRIM, PHF2, CTSZ, TOM1L2, FAM193A, WDR73, ABCA6, SPOUT1, TRAF7, EDARADD, LDHB, CAGE1, MCM9, YWHAG, MYO7B, CNTRL, PSAP, PRUNE2, GTF2F1, TTC7B, CD33, OSBPL10, PI4KA, DHX37, UTP25, TPCN1, SCPEP1, CLASRP, NUP210, YTHDC1, USP7, LPCAT1, TRIM22, ATIC, LRRC41, GPR34, SEC61B, CST3, AGTRAP, ARHGAP26, CA14, RRP12, TEP1, NGDN, RHPN1, ECM1, ODC1, SUSD1, PFAS, ZC3H6, AKT3, DBF4B, SPSB4, CD300LF, ZNF609, VCL, LRRC38, ACACB, KIFC2, OAS1, METAP2, ZNF407, RCAN3, TRIM3, INTS4, UBR3, NVL, CBFB, RRM2B, AKAP9, MXI1, ANKZF1, OBI1, MATN2, DIAPH2, COL27A1, SCN1B, FBP1, DPCD, TRMT61A, SDF2L1, COL11A1, ECI1, EXOSC10, ABCA9, EIF2AK3, SLC4A9, WDFY1, ALG5, NDRG3, ABCC1, PPP1R8, INPPL1, SLC38A12, TRMT1, TMF1, UTP4, AKT2, BPTF, RDH13, CDS2, CCS, LGMN, SRGAP2B, PUM3, SLAMF8, TRIM35, HADH, MICOS13, DNAJC2, CUEDC1, RPS6KC1, CEP44, OVOL1, POU2F2, TRANK1, HIPK2, TRIM2, FPGS, ERP29, MTMR1, P4HTM, TREML2, FAM228B, PUS7, TMEM63B, RPF2, TTC8, NOP14, ALDH3A2, APBB2, NEK1, PSTPIP2, TRIQK, MANBA, BUD23, PRRC2B, CRIM1, GALNT7, PLCB1, ZRANB1, EGR3, SAG, GNA12, BLTP2, SOX8, H2AZ1, TLE6, DDX5, CBLL1, IL17REL, PML, KNTC1, ADGRG3, AARS1, IVD, ZFYVE16, MRPS18A, SELENOP, NOC3L, BSCL2, DOP1A, RAPGEF1, DHTKD1, MROH1, IGSF22, METTL13, PRMT9, BABAM1, SCN3B, STIM1, VPS25, DNAJB5, ATG2A, FBXW7, LCMT2, D2HGDH, SLC49A4, FTSJ3, SENP2, MGLL, RARS1, PANX2, KLHDC8A, HMGCR, SVIL, TNFRSF13B, MSMO1, CAT, DCUN1D5, CD163L1, RPL10A, UBXN8, CPD, CACNB2, SLC35F2, LPGAT1, SERINC3, SNAI3, PTGIR, CCDC159, DNAJC17, MTHFD1L, VARS1, FASTKD4, SYNJ1, CXCL1, SF3B1, SENP7, IRF9, STK38, SMG6, ZFYVE9, TTC12, AMDHD1, PEMT, FDX2, EIF2B3, RPS6KA2, COQ8A, NSMAF, KDM4B, NIP7, COL4A3, ACAP3, OASL, RTP4, TLN2, TMEM18, PDLIM5, LRP8, MEGF8, THOP1, UNC93B1, MVP, GNPAT, DLL4, PYCR3, PDHA1, RAD50, ASAP2, ARHGAP10, CEMIP, DOCK3, CPNE8, SPRY4, H2AZ2, LAGE3, PCSK5, LARS2, SMAD2, EIF1AD, SRRM2, MITD1, AIMP2, CCL19, IFI27, GM2A, VSIG4, CINP, USP28, FRAS1, EREG, GTF3C1, ALPL, NCAPD2, COL4A4, TSC1, NARS2, CCR3, CUX2, CA4, PODXL2, EFCAB8, TCF25, MED23, NT5DC1, APEX1, GNPDA1, ARMC2, SUFU, C1QC, MAPK3, RSPH9, DDAH2, RGMA, HSD17B10, CACNA1F, PDE2A, ESF1, SLC5A6, EXOSC3, TMEM60, SH3BP5, CLUH, SEC23IP, CCT8, GPN1, GTSE1, ABCB9, ST7L, PSMB2, UFM1, KAT6B, UBXN11, DLGAP1, NOXA1, SGPL1, CIRSR, VNN1, FOXRED1, MAPKAP1, EMB, AKAP8L, RAB3IL1, JMJD8, PPM1H, DGLUCY, WDR4, TRPM2, FRMD4A, XPO7, PDSS2, WDR43, GLIPR2, ATP9B, GBP2, POLR2B, JARID2, DDX19A, ZW10, PBX1, PLAU, PLXND1, EEPD1, CANX, RPL6, APMAP, MCUB, IFI44L, ABCC4, ING3, ATP6V1H, IFI44, RRP9, PSMD1, FCMR, CEACAM3, BRAF, RBM19, FCRLB, RBM47, COX4I1, PITPNC1, SORL1, FCGR2B, TSTD2, GPR137

Column: pnas.2015855118.sd11.xlsx-GARD_strongerResponse-Macaque; pnas.2015855118.sd11.xlsx-GARD_strongerResponse-Unnamed_19; pnas.2015855118.sd11.xlsx-GARD_attenuatedResponse-Macaque; pnas.2015855118.sd11.xlsx-GARD_attenuatedResponse-Unnamed_19
Genes (42): BPI, CYP4F8, SCG2, SLC28A3, TRPM2, SLC47A1, CDT1, CD300E, MCM5, MPP1, OSBPL8, FCER1A, IPCEF1, C1QA, NR1H3, KANK2, DENND1A, TYMP, KY, IFI44L, SNRPA, TUBA1C, MSRB3, ISLR, EIF3L, CD68, LIG1, DYSF, KAT2A, C1QB, AMDHD2, IFI6, FHAD1, FOLR2, TROAP, C1QC, PLAAT2, ACP2, CPVL, ECT2, CLEC10A, CIMAP1B

Column: pnas.2015855118.sd05.xlsx-LPS_4_ape-Ensemble_gene_id
Genes (641): MTHFR, METTL4, RBKS, FAM53B, AZI2, ADGRA2, NEK6, CLN6, ZBTB48, TAF12, MAPK1IP1L, XRCC1, CACNA2D4, SH3TC1, ARAP3, BLTP3B, GRK6, GNAI2, KARS1, TP53I11, LRRC51, GADD45B, NECAB2, SERPINB9, KCNA2, COPS4, AQP9, UBTD2, KDM3B, MCOLN2, RNF170, AIM2, FICD, RAB36, ECRG4, ALS2, KIF3C, PEA15, DFFB, ANP32B, KMO, GPR15, SATB1, ITGAX, ACTA2, MS4A2, LRRC32, NUP188, LAMB1, FIBP, FUCA2, ADAM9, MAPRE2, TLR6, HDX, SSH3, POLR1G, MRPL17, RBM11, STXBP5, TMEM64, CX3CR1, AGPAT1, GRN, ZFP36L1, SLC35F5, RHCG, ZNF516, NABP1, TUBA1A, TMC6, SHFL, AIP, FGF2, NTAQ1, OSBPL5, PARP10, PDGFRL, COX15, SNTB2, BLOC1S1, MACROH2A2, MYOF, CD101, CCR3, PDE4A, TCAP, ABHD12B, LIN7A, TST, SERPINB1, IDH3A, B3GAT3, IFI44L, TNF, FBXL5, ASPH, LRCH4, EZH2, GDPD1, BTG2, ACOT8, RTP4, EVPL, NAPB, RETREG3, PRAM1, DHX36, PTEN, MFSD2A, BTK, CHD2, C1GALT1, ETV7, TMX4, CELF2, FYCO1, SH2D1B, CALCOCO2, RRP12, ACSS2, TRPV5, GET1, HVCN1, CTDSP2, PPIL3, FAM20A, DESI1, STAP1, BCL2, ITLN2, RBP7, GMPR, SLC44A1, TNFRSF12A, UBAC1, EPN1, ZC3H12D, RPS6KC1, KCNE3, AP1S2, ABCE1, ZDHHC12, IFT20, HERC5, ZFAND2B, CEP63, ANGPTL6, MPST, LDB1, FGD6, ZCCHC2, PMM2, FCAR, TRIM22, ANKRD50, GLT8D1, SCML4, PRF1, TNFRSF10C, LFNG, TIFAB, FKBP5, ABCC6, HDAC5, APEH, SYNJ2, WTAP, ATG9B, SPTB, B3GNT8, AMDHD2, AP1M1, SLC37A2, PLXNB2, SNRPB2, KRT86, TMEM229B, GPR18, MGLL, MAP3K19, CDC34, RORA, OMG, CTSZ, ACOX1, ADAD2, NAA15, BIN2, CNPY3, GLIPR1, PXMP4, CASP10, STK38L, TTLL1, IFI35, CEP19, TSPAN2, RHBDL1, CBFA2T3, ZNF652, CLIC4, FASLG, LASP1, NFE2L3, GNB1L, AP3M2, MINDY3, ARID4A, CYBA, ELF3, LAG3, BCAT1, PITPNM2, GLIS2, SELENOK, B4GALT5, HIVEP1, BEGAIN, PPP1CB, ERAP2, YRDC, UBL4A, MVB12B, THOC5, CMC2, VIPR1, AXIN1, CD83, NAP1L3, PKIG, YME1L1, KLHDC8B, DHX57, EVI5, ARSK, GOLM1, FCN1, BCL2A1, ELK4, ADAM15, FBXO9, CDA, CRISPLD2, PXT1, RAB32, SPTBN1, HPS3, DNAAF1, SELENOO, TRAPPC2, CYTH3, MOV10, KIRREL2, ANKRD12, NEMP2, PSTPIP1, HBG2, ITGA1, USP3, XKRX, PRSS36, ALG11, GIN1, SCARF2, LTA4H, DST, SH3BP1, CSRNP1, PHF11, STAMBPL1, CALML4, RYR1, CORO1C, ABHD8, SMYD2, HDGFL2, CHST12, YWHAH, TFAP4, ST8SIA1, ZBTB34, SKP2, PNOC, RAB34, AP2A1, DHRS7, TRIM9, DHX34, ANXA11, ATP1B3, MICAL2, MARK3, MFNG, NT5C1B-RDH14, CALCRL, PNPT1, TNFSF13B, ARID4B, DGAT2, IQCE, CHST14, WWP2, ZC3H7A, LIF, MNDA, ZNF683, GSK3B, NECAP2, TCTN1, PELI3, MANSC1, OSGEPL1, SYTL3, RGS12, UBA7, WDTC1, TMEM263, LDLR, LRP1, IL10, SIRT4, ZC3H7B, RNF144B, CIITA, GSDMD, DHRS9, PLCB2, MPPE1, KLHL21, HBEGF, KIAA0408, TPRG1L, SQOR, PPRC1, ZNF776, PRKD2, MRPL52, MIS18BP1, SIDT1, RNPEPL1, ZNFX1, SLC24A4, CAPN12, ZHX2, RAB11FIP1, MAP3K12, REM2, HESX1, TSC22D2, ELAPOR1, CFL2, ANP32A, DUSP5, TINF2, RHOT1, ZBP1, MAP3K3, KCTD15, ASTL, BRI3, PDK2, DERL1, PEX14, ANAPC13, ARHGDIB, RAB29, GLB1, DNMT3B, GABARAPL2, MELTF, REEP4, ADSS1, HAL, TDRD6, HABP4, PCTP, VMA22, CD300A, TMEM134, TLR10, PLCG2, EIF2AK2, CDK1, BCL2L2, ATP10A, PSMA4, C17orf107, HGF, CARHSP1, ARHGEF40, HMOX1, FKBP15, TCF4, IRAG2, ZKSCAN3, FGFR2, BLVRA, DENND4A, FAM53C, FERRY3, PRR3, ADTRP, C1orf162, LRRC8A, RDH5, LRFN1, CR1, ZNHIT6, DNAJA1, DALRD3, DLD, MAP3K6, HDGFL3, YEATS2, HDAC7, ASCC3, NEDD4L, GNG2, TLR9, TMEM9, MAD2L2, INPP1, RGS13, EFNA3, MANBA, SEC16B, ACOT9, ASGR2, PABIR3, PHC2, EYA3, STX6, SSBP1, ZNF586, ODF2L, RRM2B, KLF16, LAMTOR1, ABHD14A, LY6E, HSCB, SLC49A3, LGALS3BP, KIAA0930, PKN1, LMAN2L, TTC21A, ZCCHC10, CMTM3, TMC8, RNF135, NPC2, TAGLN, PYCARD, SYNGR1, CXCR2, CLPP, IGFBP4, COMMD9, MROH6, SYN2, LPAR3, CD48, PLSCR4, CDK2, SANBR, ESF1, SNX15, COA6, DHX15, CFAP58, DUSP7, KBTBD4, MYDGF, ITLN1, KLF3, NEXN, AOC3, DPYSL2, TRIM3, HDAC11, SLC66A1, TMEM101, NLRC4, CFH, IL4, ENTPD1, NAA25, GTF2B, ZNF48, GIT1, TOLLIP, EGR3, SLC25A42, ARPC1B, SLC27A2, GBGT1, ZBED8, PLA2G7, ZDHHC7, SIRPB2, LRCH1, CFP, KIZ, BAIAP3, DHRS7B, PLOD1, MMAA, FAM124B, RNF112, IGFN1, LGALS2, ZFP36, ABCA9, AMOTL2, S100A4, LAMTOR4, FMR1, MBNL1, POLR2G, HDGF, TEF, KHK, THNSL2, FAM186B, JPT1, PIP5K1B, MAN2B2, PTGER4, SP140, CTSK, HELZ2, IL13RA1, CCDC117, IFNGR1, AVL9, ARMC7, PRKAG2, PPCDC, RNF130, COG1, NXT2, DDIT4, TAB1, TRIM5, TRA2A, C1orf35, RCBTB2, COX17, CXCR1, SLC10A3, MAD2L1BP, ACVR2A, TESMIN, FNDC3A, ANKRD34B, MACC1, LPIN1, SLC25A37, MAP1LC3A, SELENOI, LDLRAP1, PYROXD2, RAB37, LAMP3, NFKBIL1, PPP4R1, SAMD9L, GAB1, HMBS, NAPA, FMNL1, ALPK3, CAP1, UTP20, DYRK1B, SPATA31G1, INTS3, KCNJ15, H2AC7, ZNF598, PDK3, SLF1, CLTCL1, AOC2, TRIOBP, TGOLN2, SIRT2, VCAN, RBCK1, HLA-DRA, CLEC11A, KIAA0232, PINK1, STX10, NHLRC1, CHMP4B, ABHD11, MAPKAPK3, RPGRIP1, SPATS2L, TESC, HDAC6, ENC1, ACER3, ARID5B, RAPSN, SLAMF7, TXNDC17, PLIN4, LACTB, AGO1, TRAF3IP3, SCN1B, SEMA4B, LRRC4, ADNP2, ZKSCAN4, GORASP1, SRGN, SMARCD3, SNX6, POLR3D, LYL1, PLSCR3, FMC1-LUC7L2, OXER1, CACNA2D2, BTLA, RNF144A, CAB39, MEAF6, PLEKHF2, CCM2, SOX13, GUCA1B, SLC14A1, STAT2, CLDND2, TFEB
